Paper: PMC6826586
Gene lists read by software from the paper's tables and supplementary files (Rummagene). Names were converted to human gene symbols, whatever the organism studied; row order is not kept.

Column: genes-10-00747.nxml--Genes_Symbol
Caption: in the yellow module, those with a correlation >0.9 were considered candidate hub genes (**Table 1**)  Candidate hub genes in the yellow module. Genes with a correlation (R) > 0.9 were candidate hub genesADAMTS19KCNT2CASP12ADD3-AS1DISP1PTNCNTN1TMEM108HPSE2GRIA1HKDC1STK26CYP39A1
Genes (12): DISP1, CNTN1, PTN, HPSE2, CYP39A1, STK26, HKDC1, KCNT2, TMEM108, GRIA1, ADAMTS19, CASP12
